Gene lists read by software from the paper's tables and supplementary files (Rummagene). Names were converted to human gene symbols, whatever the organism studied; row order is not kept.

Genes (31): ACADS, ACOX1, ACOX2, ACOX3, ACSL4, ACSS2, BRD4, CDYL, ECHS1, EP300, GCDH, HAT1, HDAC1, HDAC2, HDAC3, HDAC6, HDAC7, HDAC8, KAT2A, KAT2B, KAT5, KAT7, KAT8, MLLT3, SIRT1, SIRT2, SIRT3, SIRT6, SIRT7, TAF1, YEATS2
Column: 10565_2025_Article_10130.nxml-Table_1-Enzymes

Paper: PMC12789249
